Gene lists read by software from the paper's tables and supplementary files (Rummagene). Names were converted to human gene symbols, whatever the organism studied; row order is not kept.

Genes (1640): ROBO2, PPFIA4, PLEKHB1, ARSD, KCNMA1, SLC25A20, KLF15, KALRN, DDT, TTYH2, PIK3R1, ENTPD2, CANX, HNRNPM, FTL, TMEM245, HTRA1, PLD5, RPS3A, SLC10A4, KCNN2, RAN, IP6K2, RFK, OMG, GDE1, COQ4, SOX21, ACSS1, PSENEN, MYC, TMEM176B, TXNDC12, MT-ND3, SPTLC1, HSPA1B, CA10, NEFL, TMEM50A, GRINA, DARS1, LSM3, PTPA, KNDC1, SPARC, RALBP1, DRAXIN, IGFBP2, TRIM8, RPS20, GADD45B, RAD23B, SEC61A1, ST13, RPL13, TBCB, MAPRE2, SRPX, HERC6, MYH9, HOPX, PKIG, JUND, NDST1, SDC4, BAZ2B, ATG4B, RFTN1, ANXA1, FRMD5, FAU, SFXN5, SOBP, PRICKLE1, HLTF, ABHD14A, MCHR1, NEK6, RUBCNL, CAMK2G, SLC1A2, ADM, RPS13, RPL30, SLC71A2, ABLIM1, HEPH, PNRC1, EGLN3, NPTX2, SOX9, ZNF436, IFT80, ETV1, RGS1, TMEM9B, UBA7, EIF1, SMIM26, ATF7IP, SS18, RMDN3, CCDC80, FAM162A, EPHA3, SLC39A7, GPT2, PLPP3, ZHX3, FABP7, MYO1E, PIM3, SSNA1, MAGI1, SSPN, PABPC4, RPN2, SNX3, ADORA1, RNASET2, CCL2, CMSS1, RPL22, ISYNA1, S100A10, SLC16A3, CNP, TPGS2, TSPAN3, METRN, HBEGF, FLOT1, CSRNP1, SATB1, CORO1C, SASH1, NDUFV2, MEX3C, COL5A3, HNRNPU, UBALD2, PMP2, GAS1, GAPDH, ACTG1, IFIT3, PARP14, ATG3, GADD45A, CHKA, HEY1, SULF2, ZBTB7A, IFI44L, SFT2D1, MT-ND1, ARNT2, NPDC1, APP, TNC, GATM, ID4, CTNNA1, PLCG2, DYNLT1, SELENOT, UBL5, ALDH1L1, ATF3, NICOL1, SPRY4, ABAT, SLC35A5, SURF1, SLC6A6, DNAH9, PUF60, DTYMK, MKNK2, MAN1A2, H2BC21, LYST, C18orf32, MTSS1, PAK2, ANP32E, NTRK3, PTGS2, NLGN1, MEST, RPL39, KLF10, CBX6, ATP6V1F, MT1F, PKM, ANKRD37, CSDE1, APOC1, MIDEAS, GALNT15, PPFIA2, RTRAF, ATOSB, LUZP2, RETSAT, RPS3, LTBP1, CFAP96, RPL23, SH3BP5, GSN, TMED5, PSMB1, FKBP1A, REPIN1, EXOC3L1, ATP2A2, TMEM222, NTM, OAF, PHLDB1, AIF1L, MBOAT2, VSIG4, FAM168A, COL6A2, RPL24, CLCN2, RPH3A, VCAN, MAF, CLDN5, PHGDH, SLC39A14, SPOCK2, MAP2, MCL1, TCF4, ABCC3, LPL, ITGB1BP1, RPS18, RHOJ, GABBR2, FLRT3, ARHGAP19, SALL1, SEC14L1, NCOA4, THBS1, ASTN1, MCC, SOX6, ACER3, MAP3K5, FBXW2, NMB, FEM1C, SPPL2A, NRP1, SMU1, CCDC85B, SUMF1, PSMD1, RPLP1, CALM1, CLASP2, MAPRE1, ABHD16A, TMEM158, PRDX5, OAS2, FGF11, ENO2, SELENOM, LRIG1, SLC15A2, PHLPP1, ELP1, MPPE1, RAB31, GLRX, JAGN1, YPEL3, DNMT1, ITM2C, LIMS1, SEC61G, NCAM2, PCBP4, JUN, TRIM44, FOSL1, CCNG2, ABCC5, HDDC2, ELP6, C2, TMEM47, UBP1, PFKFB4, IFITM1, ZFP36L1, MAPK8IP1, ZDHHC23, CDH2, CCDC50, UGP2, KDM6B, OPHN1, BRINP1, USP14, RPL41, NDUFA2, FRMD8, FAM13A, HNRNPA1, USP4, PDE4B, IRF9, CIZ1, APBB2, APOE, POMT1, MAPK4, TJP2, RUBCN, MTURN, FXYD6, TAF1D, DPP7, CHST2, SEC22C, TEAD1, B4GALT5, PLIN2, RFTN2, NOP53, CRISPLD1, SV2A, USP11, KCNJ16, SH2B3, SORL1, SYF2, GNAI2, MT-ND4L, ACTN1, RBPMS, FAM181A, CUTA, SGK1, COL1A2, PMPCA, FAXDC2, BCAR1, TNIP1, IGFBP4, CLDN10, RBBP7, BRD3, RPL37, H2AC6, PKD1, NCS1, PHLDA3, MRPL57, CTSF, KIAA0408, CYFIP2, MFGE8, TXNDC5, AGRN, LMO4, ZDHHC14, SELENOP, RPL10A, TRIM47, WDR6, SPIRE1, IFI27, MT2A, SPP1, NOL3, MEIS3, CTXND1, ARHGEF4, PDGFA, PHYHD1, UPP1, VANGL2, MT-CYB, SIAE, GNA11, HSPB1, CSRP1, OBSL1, NPTXR, RPS16, TSPAN6, MT-CO2, GNAQ, MPDZ, ITGA7, PPP2R2B, PLAT, DHCR24, PLK3, CTNNB1, RABL6, RND3, PIGG, PRPF8, SPIN1, UBC, NKAIN3, PHYHIPL, AOPEP, IP6K1, EDNRB, NAA10, PYGB, PLVAP, JKAMP, SEL1L3, AHCYL1, AVIL, ANKRD28, EIF4EBP2, FGF2, RPS11, TBL1XR1, IFNGR1, GEM, VAT1L, AIG1, SPATS2L, CHI3L1, SLC44A5, TMBIM4, CBR3, LGR6, ERFE, OST4, TCEAL9, ZCCHC24, NADK2, CEBPB, NACC2, TMEM45A, PNMA2, MRPL36, MT3, CHST7, NR1D1, AK3, APEH, CD276, ZBTB21, IDH1, PTGR3, TPI1, RAB13, EMILIN1, TMOD2, ECHDC1, DHRS13, VIM, LTF, RPL34, DYNC1I2, GJA1, HLA-DPA1, SOD3, SERF2, LY6E, RPS27A, UNC93B1, GPNMB, APOL6, FIGN, SPPL2B, TM7SF2, IER2, RBM5, RUVBL1, PDK1, OSBPL9, KCNMB4, TCAF2, FOS, FABP5, BET1L, RAB7A, XYLT1, TUBA1B, TP53INP2, CAMK2N1, NR4A1, SATB2, PLP2, CAMKK1, NDUFB9, BCAM, SAP18, NINJ1, PDZRN3, TGFBR2, LSM2, LAPTM4B, SULF1, STAB1, CTHRC1, SERPINA3, SESN3, QKI, NAP1L1, HSPB8, TOMM7, MT1X, SCG3, TRAPPC5, SLC27A1, RNASEK, PFKFB3, PIANP, KCTD6, LSAMP, NDUFC1, RHOC, RPGR, LCAT, ZBTB18, RASSF4, LIF, GOLM1, CRB2, ADD3, CADM3, PER1, ARHGEF26, MX1, SF3B1, NUDC, SRGAP3, SULT1C4, CCDC14, MID1IP1, GPR137B, AK4, BCAN, JUNB, PHB2, APOBEC3C, ABHD2, POMT2, LDHA, C1orf198, PLP1, REX1BD, HIP1R, CD59, SBNO2, PTRH2, DDB2, NARS1, ISCA1, SEMA3B, GCLC, FZD7, SYNPO, IRS2, BOC, LMO1, CXXC1, CEBPD, SGCB, ALG3, CSPG5, FUBP3, CMTM6, STT3B, GOLGA8B, DPYSL2, MEGF9, NCAN, TMEM203, KLHL21, EPDR1, PSIP1, PCBP1, KIAA1143, LMO2, LDLRAD3, ETV5, COL16A1, ALDOC, TCEAL7, FHL1, RAC1, DNER, TKT, CDIPT, TSC22D3, HNMT, GRHPR, MT-ATP6, MICALL2, SPCS1, CES2, MT-ND5, NME4, ERRFI1, POMGNT1, TNXB, FNBP4, RARRES2, LGI4, TMEM70, SELENON, UQCRH, CHPT1, PTCHD1, DALRD3, ANKRD12, TPD52, RAB14, FTH1, ATP5F1A, PLAAT3, ANGPTL4, NAP1L4, CCND3, SLC38A1, EEF1G, UQCRC1, COL22A1, SPEG, WEE1, PHPT1, SRSF1, IL13RA2, TMX1, FBN2, WDR82, CCNI, OLIG1, CDH4, ATF4, ANAPC13, SRD5A1, MRAS, MGST1, GLT8D1, UBE2G2, SREBF1, SLC43A3, GRIK3, EIF4B, ZFHX4, PTGR1, ZNF521, TUBB, FGF12, TENM2, MICAL3, HES1, RPS5, APC2, PROS1, TMCO1, TMEM115, MXRA8, LRRC4B, PNN, SNRPD2, LRP10, DDAH2, PNMA1, ACTN4, PIK3R4, ANXA11, HBB, ZDHHC21, METTL26, SLC22A17, HIGD1A, SREBF2, LRRC58, GPRC5B, ARL8A, IL17D, FADS2, CYB5R3, JMJD6, TLCD1, ARLN, CPE, NDFIP1, RPS6KA2, BAG6, LIFR, RNF145, RAMP1, RGCC, NPM1, PSAT1, LRRN1, MATN2, OLIG2, ITGA6, F2R, AAMP, HK2, NFIA, GPR155, RPS28, CD9, FCGBP, CELF2, BHLHE41, HSPA6, POLR1D, TMEM200C, PIP4P1, CXCL8, FDFT1, SLC15A4, NUPR1, ZMYND8, RPL10, GNAO1, DPYSL3, HSPA9, SHISA5, H3-3A, COMT, LAMA2, APMAP, SIGMAR1, TNIK, RPL9, DKK1, LMCD1, MITF, CDH20, ADGRL3, B3GAT1, IL17RC, PLSCR4, CYP4V2, SLC3A2, GNA12, SORT1, SEC11C, ADO, HINT1, HSPA8, FOXG1, NCAM1, TUBB2A, PDHB, HDHD2, MLC1, ZMYND11, GOLIM4, ENO1, MT-CO3, WSB1, XPO6, NT5DC3, SGCE, MSI1, HMGN2, HSP90AB1, KCNE4, PLEKHO2, GRB10, ICAM1, SRSF7, NRCAM, GPR108, PRICKLE2, RPL18A, LRRN3, TERT, C12orf57, BCL7C, NT5DC2, NFIB, GFAP, TAX1BP3, MOV10, NLGN3, FLNB, CNTN2, TXNL4A, MAN2B2, GLDC, NAA60, SLC7A10, ADAMTS9, ZNF395, CRMP1, KCNA2, OXTR, ATP13A4, FOXRED2, MAP3K13, CHDH, NEO1, BHLHE40, APPL2, TM7SF3, SLC25A6, SPON1, AXL, RUFY3, SNN, THSD1, CLDND1, EMC3, RNF181, KDSR, KCTD3, SAT1, TCTA, RNF13, C1QTNF1, NOTCH1, STK25, CYP2J2, TMT1A, PFKFB2, SPAG4, TBC1D5, LOX, GOLGB1, SLC6A8, UBA3, C6orf141, SLITRK2, EDF1, PDIA6, ALDH6A1, PTPRG, JUP, EGR3, LAMA4, MORF4L2, RPL4, PTPRA, S100A6, SLC25A37, RIMS1, BCHE, IFRD2, ST8SIA4, PRDX4, ALAD, SEMA6D, CRIP2, HLA-B, CPNE5, NSMF, PON2, NUP214, NHERF1, TP53BP2, SERPINE1, COL3A1, MAOA, NRXN3, HSPA1A, CHMP1B, RPL18, ENPP4, ENHO, GRIA3, HILPDA, ATP6V1C1, PCNA, BRD3OS, DNM1, MRPL51, PDGFRB, MANSC1, PTAR1, ARHGAP31, C11orf96, OGFRL1, SCAP, PLSCR1, RGL1, MT1G, TCIM, RBP1, CPT1C, S100A11, WFS1, GRAMD1C, SYNJ2, LYPD1, IGFBP7, PRKAR1B, SRSF3, MDFI, NDUFA1, JAG1, ABHD14B, NT5E, CNTNAP3B, ABCD4, VEGFA, SUCLG2, BNIP3, RPS9, NEBL, CA2, PIK3C3, KTN1, ZNF211, ID2, NHSL1, PIK3IP1, DCBLD2, ARL4C, STOML2, SOCS3, GRN, RPS10, EEF1A1, RIGI, ARX, ITGA2, GGCX, HBA2, TMEM140, BAIAP3, ARRDC3, GALNT13, PPP1R15A, GYG1, PRUNE2, COX5B, USP40, NPC1, MAP1B, ADD2, TMEM132B, LPAR1, CXCR4, PAXX, CDK16, PREX1, CCN1, PTK7, SEZ6L, GALNT1, NDUFA8, CAB39, NPAS3, ANXA6, ANXA2, ERMAP, DDR1, TFPI, FYN, PRKCA, TMEM50B, KLHDC8A, CSNK2B, TIMP3, ZNF532, FOXO3, LPP, LRRC8A, SDC3, RPL21, KDM3A, HAMP, TIMP2, BLVRB, ECPAS, TIMP4, HIP1, SAPCD1, CASP3, SLC6A1, MAP4K5, FSTL1, ZNF385D, FUT8, DNAJB9, SLC1A3, MYORG, AR, MACF1, ARIH2, ZNF24, COL9A2, RFX4, PLPPR2, GYS1, ATPAF1, P4HTM, MT-CO1, DTX1, MAP1A, SSBP1, ZNF444, H2AZ1, OTX1, ARHGEF6, PGM2L1, ATP6V1E1, PRRC2B, CERS4, LY6H, ITGAV, LGI1, ATP5MC2, AGT, MYL12B, P4HA1, ALK, BMPR2, GABBR1, MAFF, PAMR1, GTF2I, ALCAM, RNF157, PAQR8, RPL26, SDCBP, RPS8, NPEPPS, NTNG1, PGK1, FNDC10, LAMB3, SLN, GPC1, C19orf53, C12orf76, LFNG, ST6GALNAC5, TGFA, EIF2S3, BTG1, ITM2B, NTRK2, DMD, LPCAT1, PIM1, ORMDL1, RPS21, GPX3, CADM4, ROMO1, HAP1, AZGP1, PREX2, LGALS1, MYBPC1, TLE2, CARD19, C19orf81, CRYAB, BACE2, SEZ6L2, RPS26, MPC1, MIF, ZFYVE21, RRAGA, TMX3, UBAC1, MTMR10, CA12, LMBRD1, SOX2, LAMP1, SEPTIN8, TRIO, NDUFA10, CD81, LONP1, BTF3, TTYH1, RPS19, RCN2, NIPA2, POU3F3, FAM107A, GPR37, PKD2, YBX3, ADGRL1, NR1D2, GOLGA2, FGFR3, TLN1, FAM171A1, PRSS23, PRMT6, IGSF1, ZFP36L2, FBXL5, TRIL, DYNLT3, ERO1A, SLC6A9, MZT2B, APC, SPTAN1, TOR1A, FAM234A, KLHL4, KCNJ10, ADIPOR1, DEPP1, PDCD5, NCKAP1, DNAJA1, ITGB5, EGLN2, SCG2, CDH11, RPS15A, PTPN13, NDUFS1, NEDD9, ABCA2, MAGED1, GORASP1, TUBA1C, ATP5PB, PALM, SERPINE2, PIKFYVE, MZT2A, SLC2A4RG, COX7C, CNTFR, BEX2, GDF15, TMEM59L, SRPRB, NDUFB5, RHOA, SLC6A11, GBP2, SEMA6A, PTCH1, CNOT12, CADM1, C3, GRAMD1B, RPS14, DAB2IP, MMP19, SURF4, GLUD1, ABTB1, COL4A5, AP2M1, CHRNA9, PPP1R1B, GBE1, GAA, SMAD4, A1BG, EZR, RPL28, EAPP, NRN1, SPECC1, ABCB6, APOD, COPS9, ORAI2, HSP90AA1, SIVA1, TST, RSL1D1, CTNNA2, ZYX, ATP1A2, LGALS3, EGR2, YWHAB, IFITM2, CPEB2, PLCD1, WLS, HRH1, IFIT1, PSRC1, NAMPT, XAF1, NNMT, CALM2, ADA2, CAPZA1, FKTN, RPL36, WDR83OS, EPHA2, RETREG2, DDX41, STIM2, GPM6B, GBA2, PRXL2A, SH3BP5L, PDLIM3, SPARCL1, TMEM176A, P2RY1, TLE5, PDE8B, KCTD12, CSTB, ABI2, MEA1, CHODL, RPL27A, RPL19, GPI, HMGB1, LDHB, GPC4, RPL31, IGFBP5, TMED2, PNPLA7, TTC14, DTX3L, NENF, VKORC1, PTN, SLC24A2, LAMB1, PTPRZ1, ITGB8, ITGB4, MARCKS, ADD1, SERPINF1, ST8SIA1, PLTP, CERS1, TMEM181, ASPNAT, RPL5, DUSP4, DNAJB1, EEF2, TOP2B, CLIC1, HES4, DUSP6, ADAMTSL1, RPLP0, RABGAP1, HDHD5, CDK5RAP2, SET, DCTN3, GAP43, CTNND2, DPY19L1, AQP4, PCMTD2, ADGRB2, GPAM, TSHZ1, KLF6, FN1, ELMOD1, STC2, RALGDS, ERG28, NLGN4X, ZNF423, TTLL4, PGAM1, TTC9, RPP25L, MFSD6, C3orf70, SLC2A8, MVB12B, SV2B, AACS, DIPK1C, TNRC6A, SIPA1L2, CYB561A3, LNPK, RAB4A, MYOF, SPART, ERBIN, ISG15, HLA-C, SMPDL3A, UBE2B, MFAP3L, SCD5, TNFRSF12A, ADAMTS14, AKAP8, NUDT16L1, EPB41L2, HSF4, PIGS, RAB5A, SCYL2, LHFPL6, ENDOD1, RCAN2, ADGRB1, LAMP5, HSPA5, HMOX1, TBCA, CHI3L2, ADGRL4, CTSH, KIF5C, AK2, TCTN3, TOMM20, EXTL2, ERBB2, DVL2, DUSP1, EPAS1, FARP1, NELFB, TIMMDC1, PLOD2, IFI16, RPL36A, ABHD6, BICD2, DHPS, EGR1, GNA14, PCCB, PHF19, VMP1, POU3F4, LRP5, MRPL17, CBR1, RPLP2, FOSL2, RSRC2, PDZD2, IFI6, CPEB4, TLR4, B3GALT1, BTG2, GINM1, URM1, COMMD6, EMP3, CAV1, GNG7, GRIA1, MARCKSL1, SLC2A1, ARHGAP36, NFKBIA, HACD3, DISC1, DVL3, SMS, AMDHD2, CD68, ACAA1, YES1, CYBRD1, PLXNB1, DAG1, HS6ST2, SLC2A3, RPS23, NXT1, NTN1, AK1, TANC1, ZMIZ1, DDX5, RPN1, PLEKHM1, TADA3, SCRG1, TYRO3, OCIAD2, CLSTN1, GLYR1, SEPTIN2, LRRTM2, CPNE2, ATP6AP2, PARP9, PODXL, LAP3, PIGT, SLC49A4, CDIP1, CCT8, STAT1, RPL11, LRCH3, ARHGAP12, COL1A1, TRIR, KAT2B, GPSM1, FLNC, GABRA2, ALDOA, SEC16A, SSR4, PARVA, EPS15, OSMR, PLEKHO1, USP19, ST6GALNAC6, BCKDK, CD99, TP53INP1, ANO6, CLIP3, DGKG, EDEM2, NDRG1, COL8A1, ADAMTS1, B4GAT1, FLNA, IGSF11, DDIT3, DPP6, PRRC2A, LUM, SRPX2, RYR3, TJP1, ELL2, ATP5F1B, CLSTN2, SQSTM1, PRKACA, TAB2, TMEM43, DIPK2A, EHD4, RPL8, NFATC2IP, GLG1, POLDIP3, RHBDD2, REEP3, GPD2, ACVR1, RRAGD, NACA, ECI2, BIRC3, NCOR2, PPM1K, MAGEF1, CASTOR2, HSPA2, GNG11, CNDP2, VAPA, ANKH, ZNF362, MRPS6, DMRTA2, PCDHB10, FAM120B, SPAG16, RPS15, FPGS, GMFB, RPL38, SLC44A1, HBA1, PFDN5, ASTN2, UBB, GPR37L1, MT-ND4, DNAJC10, EFEMP1, ARL6IP4, SLC20A2, KLHDC3, CYSTM1, EPCIP, CTSB, TUSC3, RAB20, PTCH2, ING4, ZMAT3, COPRS, ARL6IP5, LRP1, RPL3, MAEA, ELOVL1, SRGAP2C, RPL37A, DDIT4, OLFM2, PLOD1, COL9A3, NUMA1, DKK3, PTGDS, KLHL7, NDUFB6, RPS2, DNAJB2, TMOD1, ADGRL2, NADK, TNFRSF1B, HACD2, MT-ND2, XPR1, TMEM94, PTPN23, FEZ1, SMARCA2, PRNP, HSD17B14, ELMO2, NPNT, SCD, GABARAPL2, FERMT2, TLE1, ZFP36, CPT1A, DPY19L3, GANAB, EMID1, RPS27, FXYD1, RORA, POSTN, CHMP5, SHC1, PHF1, DYNLT2B, AEBP1, RPS4X, SCARB1, TSPAN5, IL11RA, RTN1, RASA3, PTGFRN, RPS7, UBE2H, BNIP3L, NIPSNAP2, FUCA2, WASF3, RPL22L1, INSIG2, PHLDA2, FJX1, CTBP2, TUBA4A, SYT11, MAPK1IP1L, TSC22D4, CGRRF1, TRAF4, IFI44, HMGN3, PBXIP1, ENC1, TSPAN7, HINT2, CA11, FAM169A, DTNA, PAPLN, ALDH2, OAS1, STIM1, GPX4, ELAC2, SMIM3, DBI, TIPARP, GTF2H5, EFHC1, HS3ST1, SLC35F1, GNG12, AMER2, SPOUT1, STON1, ITPRID2, MYD88, TRMT112, RPS25, GPRC5A, SAT2, PLIN3, ATP6V0E1, HEPACAM, NKTR, ST3GAL5, EIF3E, PKIB, UBE2R2, CCDC136, PFKP, SLC44A2, NHSL2, FMNL2, RBM3
Column: 12859_2022_4741_MOESM2_ESM.xlsx-glioblastoma_C12_vs_C8-rownames_i
Caption: signal detected by our classifiers, we next analyzed the spatial transcriptomes of normal tissues [19–**2**]  Additional file 2: Table S2. Differential expression in unsupervised clustering of spatial gene expression datasets: Differentially expressed genes between clusters containing a high proportion of spots classified as hypoxic and clusters with low or no hypoxic spots. Sheet 1: Prostate cancer, C7 vs C0. Sheet 2: Prostate cancer, C11 vs C2. Sheet 3: Mouse kidney, C3 vs C1. Sheet 4: Mouse kidney, C5 vs C6.Sheet 5: Glioblastoma, C12 vs C8.Sheet 6: Glioblastoma, C1 vs C5 . Sheet 7: Colorectal cancer, C14 vs C2. Sheet 8: Colorectal cancer, C7 vs C8. Sheet 9: Mann–Whitney test results for differences in p-values among genes up-regulated between clusters according to their up-regulation status in our hypoxia meta-analysis (random effect>0.7, FDR<0.01)

Genes (2027): STX1A, WDR36, SERPINE2, TCTN1, ARPC4, QTRT1, COMMD6, CLEC14A, NDN, GUCY1B1, SUN1, ITM2B, MICAL2, TOR1AIP1, TAGLN3, SF3A2, SLC13A3, CEBPD, GLRA2, SRF, TRAPPC2L, C1QB, BBLN, NIPAL2, EIF4EBP3, PINK1, GRIN2B, PTRH2, SCAMP5, HTR2A, RTN3, RAB3C, MBP, CREBZF, NTRK2, PCDHB4, DBNDD2, ARAP3, AK1, ANO8, TSPAN6, SLFN5, ROBO1, WSB1, TMTC2, PCSK1, CISD1, LOXL3, KAT2A, TMCO1, NOP53, RPL8, ERLIN2, ABI2, FAM13A, PKD1, PRNP, SLC9A6, BTF3, RHPN2, BCL2L13, CKLF, RPL27A, AKAP9, SNRPB2, STAT1, TSPAN4, GGT7, ADGRB2, ABHD2, NUDT21, IFNAR1, TP53, LRRC8A, MYO5A, CRHBP, VSIG4, DHPS, PEA15, PLOD2, DPYD, BAZ2A, IFT88, DDX42, SULT4A1, KIF5B, TMEM176A, TYMP, DDB2, SF3B2, MPI, ANXA11, CFAP298, RAB6B, INPPL1, SAP30BP, PYGL, RHBDD2, FOS, TSC22D1, GALNT8, SEC62, GPRC5A, RPL41, SCARB1, ZNF770, FAT1, MT-ND5, CLEC2L, AK3, KIF5A, SOX15, SFRP1, PPFIA4, GABRA5, IGFBP5, MRPL43, DHX38, COXFA4, LY6E, S100A10, NAMPT, MAN1A2, SNCG, BSG, DYNC2LI1, ARMCX2, MTFR1L, EGR1, RBCK1, PDGFB, MT1E, DCLK1, CHKA, RRN3, PABPC1L, RSRC2, ARHGDIB, TK2, PTPA, FUBP1, BTG2, ATP1B2, MAPK10, RTL8A, KCNIP1, CFH, TCAF1, AKAP8, INO80E, MS4A6A, ZNF211, HBA2, OARD1, IGFBP3, ITPRID2, IPO7, ARHGEF40, CRYM, TUBA1B, AMDHD2, SH3KBP1, RSRP1, NSF, IVD, APBB3, ING4, CLTA, PREX1, PEX10, MT-CO1, RGS4, MED11, NXF1, RPL4, LAMP1, HAP1, JUN, RPL28, TMEM167B, CNIH2, RILPL1, KCNC2, SPRED2, MSI2, GRB10, SERF2, PLAAT3, ATXN2L, CD163, BMPR1B, SYF2, AP2S1, GLS, COL23A1, NES, HDAC6, JAM2, AGT, ABHD4, FNBP4, NPTN, ANKRD12, ZNF451, P2RY1, DCTN1, STC2, ROBO4, PHF1, PHLDA1, RPL31, PGAP4, RPAIN, ACOT13, F2R, ENKD1, MAP1B, ACTN2, VSTM2L, DVL2, STX16, IRS2, CACNA1A, AFF1, MSRA, NUMA1, BCKDK, MARCHF9, DDX51, ZBED11, FAM171A1, GATB, CST3, KCNMB4, SLC2A13, SPOCK1, RBM23, COL5A2, LOXL2, ABT1, CALB1, PTPN13, PRKAR1B, NELL2, UBE2E1, ECRG4, ITGA5, RGCC, BGN, PUM2, VEGFB, CHGB, CDC42EP4, TRMU, KIF5C, SHISA9, COL18A1, CAMK1, CCNL1, CAMK2B, MAP1LC3A, AP5Z1, CARD16, CCDC3, HIF1A, PPM1B, HPCAL1, AQR, MAP4, TNFRSF19, RPS10, HNRNPK, KIF3C, ZNF664, ADI1, MYH9, PFDN6, SCG2, ETNK1, RPL14, LSM14A, MT-CO2, L3MBTL2, KCNMA1, KRABD4, TOMM22, SMOX, NACC2, HNRNPUL2, HDDC2, TLE5, ZBTB21, MARCKS, A1BG, WASHC5, ARL6IP6, GMFB, FBXO2, RALBP1, SYN2, SNRNP27, SDHA, ZDHHC14, EYA2, SCD, TRO, TPI1, SDK1, VWA5A, LTBP3, EFHC1, TRNAU1AP, GAP43, FUNDC2, NCOA7, NEIL1, CLIC1, EGLN1, SLCO2B1, AKAP8L, PCIF1, LGALS3BP, SIL1, LGI2, PAF1, BBS1, NNMT, NDUFS6, TNR, EPS15, HIF3A, STAB1, TRIO, SAFB2, SERPINA1, MEN1, IQCK, MT1X, PAN2, COASY, CA12, PCBP2, P4HA1, ATF6B, CTSC, PLD5, UCHL1, CCDC106, CSPG5, MX1, DENND6A, RPS5, GLT8D1, KAT7, ALDH7A1, PCBP1, PMPCB, SV2B, FN1, ZNF410, COPS9, DGCR6, BHLHE40, TMEM187, SELENOK, COL7A1, TAC1, DTNA, ACTG1, HSPA2, PCLO, SPACA6, RANBP9, SRSF8, NPW, CDK6, MYL9, RAB20, SH3YL1, ATP1A2, IFIT1, MCHR1, SNAP91, ADGRV1, PTPRJ, CRB2, DPYSL2, BTG3, ATL3, GSDMD, SCG3, PDLIM3, KNDC1, OBSL1, RHOB, NECTIN3, PODXL, PTK7, TMEM106C, TMEM176B, NAP1L2, GNAQ, SNN, CD44, MTCH2, CD59, LAMA5, SV2A, HIGD1B, NIT1, SPP1, PNKD, ARPC1B, ENC1, NSMF, HSF4, SP1, SPINT2, LAMB1, EPB41L1, DMAP1, BNIP3, ZNF337, PAGR1, MYLK, RSAD1, CSF1R, STMN2, SERPINH1, MRPS6, PCNA, RPL30, RPS2, TAFA5, CTSF, NUP98, MRNIP, HLA-DRA, LMO4, GSTO1, PATZ1, DYNC1I1, MCM3AP, MFSD2A, PNISR, ITGB5, MRPS27, MRPL40, DGAT1, HSPG2, SNRNP200, ARHGAP32, RBM38, EEF1A1, DARS1, NFATC4, TMEM126B, OLFM2, NPEPL1, LY6H, FKBP5, FLNC, AKT2, PHKA1, RPS26, APLP1, KLHDC8A, IGFBP4, UCN, MT-ATP8, CRIP2, PPP2R2C, TRIM47, SLC43A2, PTCH2, AK5, PKM, RPS18, CHRNA9, APLNR, COL1A1, APH1B, ESYT2, COA4, AZGP1, ARPC2, PTOV1, CHD5, CSKMT, CSNK1E, ELOVL2, NACA, ZNF395, STMN4, DNAJC6, DIS3, SPATA13, PDCD6, SBNO2, DGLUCY, METTL17, ADGRB1, TPD52L1, TPM3, MRPS7, AAK1, SNRPA, USP34, GNG4, ITGB2, ZCCHC8, MED14, ADORA2B, DHX16, RPA2, HPS4, UBA1, GDA, ZMYND8, C2, OSER1, SELENOO, TCEAL7, S100A6, TSPAN7, FLNB, FXYD6, KCNQ2, AHR, TRIM4, PDK1, ID3, CAP1, N4BP2L1, PRKCB, TCEAL2, KIFC2, LETMD1, MAP7D1, MSR1, BCAP31, SLC25A18, TPM1, GATM, P4HA2, PARM1, SRSF5, SYTL4, SLC15A4, NRBP2, CPNE1, TTLL3, ESAM, MOXD1, ELAVL4, C2orf92, TOMM20, SURF4, FGF2, L1CAM, PHYHIPL, MUC20, ATP6V0B, PBXIP1, SET, RPL3, CDK5R2, VGLL4, KDM5B, ARL10, FMN2, DPY19L1, ANKZF1, PER3, TNC, GNG5, SRGN, ITM2A, MT-ND2, POLR2B, AHCTF1, NRP2, CSRP2, PTBP2, MAOB, C1orf122, TTC38, UAP1L1, TBCA, ERO1A, SLC39A4, GET1, ST6GALNAC6, MAN2C1, EIF3E, MAPK8IP1, GRIN1, POU3F3, SUGP2, AMH, GALNT17, SFSWAP, NRXN1, PFKFB4, PARP6, ANGPT2, SPRY2, TMEM151B, ST13, MYLIP, PSMA7, CHCHD7, ZMYM3, EVA1C, FXYD1, WDR54, ATP5PB, MAP3K12, SRPX, COX7A1, GCC2, HSP90AA1, TMEM132B, DCBLD2, LRRC47, NLGN2, DDIT4L, RARRES2, SLC25A29, POLRMT, RRAGB, EFEMP2, MRPL10, HEXB, CTDSP1, ACOT7, KCNQ3, CDH13, KCND3, RPS9, PDZD2, NSG1, WASF2, RSAD2, PCID2, MTFP1, LAMC1, CYP27A1, MIDEAS, DCN, CD81, ENPP5, CLNS1A, C3, CMYA5, LIG1, NME4, ERCC3, CDK18, FSTL3, ZNF639, GNG11, GUSB, TTLL4, SUPT16H, CIC, ARFGAP2, SPART, CBFB, CTR9, KCTD12, ZNF83, SMIM30, LUC7L, SLAIN1, SPAG4, S100A11, MT-CO3, CLCN6, DBP, SLC17A7, KLC1, SEMA3E, TUSC3, TUBB3, FEM1C, TPM4, ANGPTL1, ABLIM1, LTF, KCNE4, FBLN1, FAAP20, AGRN, KARS1, PTGR2, YJU2B, SNRNP70, SLC38A2, LAPTM5, MT-ND4L, CAPN3, ZYX, AAAS, FSTL1, NAIP, SLC35D1, RPS7, RPL13, TERT, FBXL16, PIK3R1, MT-ND4, MT3, FANCL, SCCPDH, SLC38A5, DDX19A, DHRS7, TMEM130, EDIL3, YWHAG, EEF1G, CLU, SEMA5B, ITM2C, HNRNPH1, TCTN3, RPS13, ADGRL4, PSMD1, SMPD4, RPS29, PPP1R15A, ZNF579, TMEM263, PAMR1, CFAP96, RPS21, PGPEP1, TOMM7, GAD2, CTSS, MAT2A, NAB2, KHNYN, SLC7A5, RNF40, SLC25A36, HOPX, PEX5, RHOC, BCL6, SNCA, SREBF1, NSUN5, SYNCRIP, NEK9, SALL2, KDM3A, LRPPRC, TIMP1, MTURN, KLHL24, PMM1, CIRBP, PRICKLE1, PTMA, SLC8A1, SLC10A4, PPP6R3, NCAN, VPS13C, SAP30, NOL7, KIAA0408, APC, CNMD, NNAT, INSIG2, ADIPOR2, PEG3, SLC35F5, PLPP3, RPL26, PRCP, EIF4A2, RPL24, CELF5, OSGEP, TSNAX, CYBA, APOC1, KCNJ10, AMY2B, A2M, PAFAH1B3, NADSYN1, GRIA1, SYT13, ARFGEF3, POGZ, GAS6, HNRNPDL, ATP2A2, NASP, CD99, ECE2, DNER, ASAP2, NRXN2, ATPAF1, GRIA3, MPP2, LRRC75A, IMP3, CYFIP2, MED29, RGL2, MYL12B, KCNN3, IFRD1, SYT7, LONRF2, SEMA3B, CPLX2, C1orf198, GLOD4, HSD17B8, SRRM2, ALKBH7, TTC9B, SPON2, HM13, CALM1, OGFOD3, RHOJ, RAP1GAP, BAG3, PACSIN2, MXI1, SMARCD3, APCDD1, ADGRF5, RHOA, SYNGR1, AMT, SYT5, GCAT, CUL7, ARSJ, CANT1, MZF1, ENPP4, YWHAZ, HSPA9, CRMP1, CNTN1, HERPUD2, CX3CR1, CAMK2A, ANXA6, CAPN5, BSN, GOLPH3, ENAH, AHCYL1, DRC4, PCGF1, NTM, SPTSSB, FRRS1L, CSDE1, GALNT15, PNOC, RBP1, CLK4, CHST2, SNRPF, HEPH, AP2M1, PIK3IP1, ATCAY, CDK5RAP3, DDIT3, HPRT1, FAM50A, PPP1R3B, GALNT16, TARDBP, GSAP, EZH1, PDGFA, RPS8, POLR2G, MYBPC1, SLC6A6, RPS4X, ARMCX3, KAT8, PALM, RUFY3, ZNF276, FLT1, CFB, CHST1, PGLS, IMPDH2, CELF2, PTPRZ1, SDC4, SLC29A4, IL17RB, ACSL3, ELMOD1, COA3, LSM14B, SMIM3, MYO10, ZNF384, MRPS21, NCKAP1, FGF11, PRPF31, ANXA5, APLP2, TACC1, ABCG2, MEA1, HYAL2, POFUT1, GOLGA8A, DEPP1, NME3, KDM1A, TIMP3, SLC39A12, FAM120A, ZNF783, NEFH, S100B, RPL18A, MAFF, CPE, DUSP4, SCD5, LTBP1, CDO1, WASHC2A, COL11A1, SLC25A1, GNPAT, TGFBR2, PECAM1, ZNF334, COX7C, CAMK2N1, HIPK3, SAT2, RPS6KA2, WDR59, CEP95, SETD1A, USP11, EIF1, C1QTNF1, TOMM6, TIMP4, DOCK7, MTMR3, GNL1, BCL7C, HSPD1, GABBR2, NSG2, ITIH5, METTL3, NCDN, BOLA1, PRSS23, PHYKPL, SRSF1, RBPMS, TIMP2, POU6F1, TCF4, KCNK1, NOL3, DDR1, NOTCH2, PSRC1, SOCS3, MAPRE3, TIMM44, TYROBP, CD248, PTN, ZNF160, SERPINI1, VSIR, PSMA6, PMP2, CCNG2, PPP2CB, NQO1, ERO1B, PLA2G6, SGSM2, DGKG, ACOX2, SLC1A3, RORA, ARID4A, LHX2, BLTP1, EPHX1, HBB, RBM42, CD63, CFI, ZRANB2, NGEF, KDR, POFUT2, ATP6V0C, BIN1, PPIG, IGFBP7, SLC26A11, NPEPPS, PPP3CA, PRKCZ, VASN, WDR83OS, SSBP2, DDX3X, PPFIA2, RPL18, PER1, TRA2A, GFPT2, TMEM42, RBFOX1, RPS3A, IAH1, YBX1, ZNF133, CLASP2, CLIP1, LDHD, RNF182, ATP6V0D1, EIF1B, MCAM, LYST, FOXG1, CHPF, NBL1, LDHA, ENG, LMO2, LUC7L2, UPK3BL1, TTYH1, YEATS2, MZT1, FASTKD4, IGF1R, VAPA, CPSF7, RNF5, MKNK2, DCXR, RAMP2, MAP1A, RPL34, PRTFDC1, RRAGD, HACL2, GGCX, CD14, SEMA4B, SLN, LZIC, MEST, RPS20, NPC2, LENG8, CNIH3, HEXIM1, CXCL14, HBA1, TMEM59L, SEPTIN4, NKTR, PSAT1, CADM3, SFXN1, SPG11, CABIN1, DSTN, ARHGDIA, TNIP1, MED28, BNIP3L, SYPL1, SERPING1, LIN7A, TCEA2, NT5C, TRIOBP, PLXND1, SEC11C, ZIC4, BCKDHA, CX3CL1, REEP1, OSMR, ATP13A4, HSD17B14, KDM2A, SPRY1, CFL1, NMB, MEF2C, SLC12A5, LSS, PPA2, MBD6, TMEM255A, BOC, CHL1, RAB3A, EPRS1, TUBA1A, DDX41, MIF, OAS1, ISG15, ARMCX6, ACAP3, ZBTB4, AFAP1, CLDN12, C1QTNF4, RPS15, GJA1, FAR1, BHLHE41, CHI3L2, PRPF6, HLA-DMB, RPL38, SLC24A2, MT1G, TMEM14B, AP3D1, ATP5MC2, LRRC75B, CAPZA1, RAMP1, NDUFAF3, RPL37A, KALRN, PHC3, RPL23, ALK, CAVIN3, AMER2, LMNA, TFDP1, ELAVL3, GNA13, ALDOC, GPR37, ALKBH5, VEGFA, SDR39U1, MGST1, GNAO1, ALCAM, FBL, NRGN, RBM6, ARB2A, TSEN34, KCNJ16, PAK3, TP53I11, MXRA8, IFIT2, GNL3, OSBPL5, DALRD3, TRIB2, CTDNEP1, SEC61B, ETS2, UNC5D, BEX2, AQP4, PPP1R9A, HS3ST2, TPT1, GNAI2, CHRD, R3HDM1, CZIB, NCAM2, CTDSP2, TBC1D15, SLC4A8, IFT140, RPL10A, TAGLN2, HEMK1, RING1, TUBB4A, CYSTM1, SDS, NPAS2, METTL23, IFI44L, OXSR1, DOK5, DDT, PDYN, TRH, RPL11, LONP2, GHDC, EDC4, TPM2, RPS25, POLR2H, B4GALNT4, CD93, HIP1, IFI27, NPNT, SMIM26, LAP3, ECSCR, NDUFC1, GOLGA8B, TYK2, ATOX1, KIF1A, MLLT11, POGK, FNIP1, RPL6, FLOT1, NDRG2, DNAJA1, SYT1, GABARAPL1, COL5A3, MID1IP1, MTLN, TMED10, SCN2A, POU3F2, EXOSC8, ENO2, SLC75A1, IFI16, N4BP2L2, GPR137B, SLC6A17, LNPK, VWF, SAMD1, APBB1, SNX10, ANKRD28, LRRN1, MIB2, BCAM, TF, MT-CYB, SLC37A4, BACC1, MGST3, C19orf81, RAC1, SST, PPP1R16A, ACSS3, DNAH9, AEBP1, HSPA8, IGF2BP2, CFDP1, COQ8A, CAP2, NEFL, STK17A, CENATAC, RPL19, WDR33, BASP1, GAPDH, SLC39A10, MAP2, RGS11, CCDC127, IFI6, ZFP36L1, PTGDS, HMGN3, RPL23A, ABHD17C, MAPK4, GPX3, ITPK1, RACK1, DNAJB1, CA11, CDK16, SIN3B, RGS6, PRDX4, OPTN, CCND2, VAMP4, PLOD1, RHOT2, RPL35A, IFIT3, IFI30, SRRT, CA9, CDC42, ARRDC3, MEPE, FYB1, PTX3, RAB31, RAP2B, MBOAT2, SLC2A3, JADE2, CD53, HNRNPA2B1, GLB1, BMP7, BOD1, ZIC1, EDNRB, ADSS1, TRRAP, FRY, FKBP10, LAMTOR3, POU3F4, CADM1, NEGR1, CCSER2, OAS2, BET1L, DVL1, TMEM208, UBE2QL1, TLCD3A, FMC1, EIF3M, CAPRIN2, PILRB, CELSR2, ZNF436, MT-ATP6, MTREX, KTN1, PCED1A, HLA-DPB1, MAU2, LPAR6, AIF1, RPS11, FABP3, RPA1, RPL7, LGR6, CCN2, PLVAP, MAF, RPL32, SEMA6B, GYPC, MST1, RPL15, VCP, SPON1, CD24, CALY, RAE1, CD74, INTS11, ZBTB25, RPL35, TMEM140, RPLP0, FAM181B, CLN5, TMEM256, LPL, TSKU, TBC1D9B, SOX8, MCM3, WLS, FADS2, ATP2B1, GLIPR1, ATXN1, LY96, GOT1, PAK1, PHYHIP, ANXA1, KBTBD2, TMSB4X, PDLIM4, NDUFB3, TECR, PCNX2, ATP6V0A1, CDK4, BCHE, PDGFD, CNTNAP2, CUL4A, ATP1B1, METTL26, ASTN1, FAM177A1, THY1, GNAI3, TMOD2, NECAB1, SOD2, SIGIRR, PTPRN2, ARPC5L, COA6, IK, MZT2A, RBM10, CKB, LUZP2, MEIS1, TNKS, NDUFAB1, RNASET2, EPHX2, MFGE8, CHPT1, B2M, ANG, TTC21A, RGMA, FXYD5, HLA-C, MLC1, PGRMC2, SNCB, ICAM1, FCER1G, CAMKMT, COL3A1, VPS45, ACADVL, WDR90, LAMA4, NPRL2, RARA, BLOC1S4, APC2, ADM, COXFA4L2, TXN, CCNB1IP1, AFF4, COX20, CDC25B, HSPA5, CLEC18B, COL13A1, KLHL21, HSPA1B, HDAC5, MSMP, CSAD, CYCS, SCRG1, RPL36, MEPCE, SMG1, EEF1A2, ADCY1, VCAN, VSNL1, TPCN1, UXT, CYP1B1, TUBB4B, GCSH, MFSD6, PHF21A, SLC20A2, ANP32B, HNRNPU, SLC2A1, CWC15, RASSF2, NPDC1, IGBP1, SYP, PLA2G5, OXTR, RPS28, SEPTIN9, DIO2, PLEKHA2, NRARP, PODXL2, ITGA1, ANGPT1, CNBP, EIF5B, GPI, RPS23, LUC7L3, NFKB2, H3-3B, NIPSNAP2, INTS10, PPP4R3B, GPR37L1, ZC3H15, EMP1, RPL10, GPM6A, TJP1, ZMAT3, TSPYL1, HLA-DQB1, ADIRF, MT-ND1, IGF2BP3, ZNF219, GTF3C2, NAPB, EPHA3, FBRS, HBP1, NAGLU, H2AZ1, PDLIM5, SYT11, OSBPL6, HSPH1, CTSB, MNMIP1, ADAR, OSTN, TBC1D23, DAAM1, CALM3, NFIB, MARCKSL1, BBS2, PTCD3, NHERF2, NAPG, SIX5, ABCD4, VMP1, PLEC, ASPH, OGFRL1, VKORC1, DNAJC11, LRP1B, NEBL, ATP1A3, BTG1, LAS1L, SSRP1, PGM1, PGRMC1, SERPINA3, S1PR3, IFNGR1, TAGLN, SLC22A17, COL1A2, BCAT2, PALLD, SERPINF1, DTX3, ARFGAP3, EGFL7, VARS2, ACTA2, NPTX1, SELENOP, LAMB2, SH2B1, DBX2, SNORC, ARHGAP21, SLC32A1, EEF2K, B4GALT4, ECHDC2, RPL29, RPL9, FCGBP, CSRP1, ELOF1, JUND, RPL39, FABP7, FCSK, TUBB, ID1, GPS2, WDR6, RPS19, MDP1, DHX40, CCT8, VPS35L, GRIA4, RHOBTB3, ATP5F1A, CLK2, GABBR1, LMO1, AKAP12, CTSL, FOXRED2, CP, YBEY, NPTX2, GPNMB, VGF, HMGCL, RPL13A, NCS1, RCC1L, UBB, WBP1, DNM1, CNN2, APOE, ATP5MK, TAF1D, NUDT4, NMD3, AK2, RWDD1, C2CD2, EEF2, FAM162A, ERRFI1, HYI, ECE1, NEFM, MON2, WEE1, RFNG, C1QA, ZNF84, CEND1, RFX2, GYS1, NID1, COX5B, PIM3, DYNLT3, EXOSC7, DHCR24, NRN1, SLC6A8, DHRS13, TENT2, HS3ST3B1, CHI3L1, GRIN2A, CSPG4, NPRL3, RGS10, CAMK2G, RFFL, BEX5, PCBP4, CHGA, GBE1, AATF, TTC17, ANP32E, OPCML, MRPS25, RAB3B, ADD2, ELAVL2, PCSK1N, EIF4A3, FAM91A1, GTF2F2, AMPD2, SLC16A3, PSMB10, IL17D, ACP6, DNTTIP1, S100A1, HPCAL4, SENP6, GABRD, PRPF3, TCF12, ABHD14B, ZNF146, RNF181, ADPRS, ACLY, DNASE2, RPS14, HSPE1, CTNNBIP1, PHIP, CHSY1, DHX32, DMTF1, RPL5, ATP13A3, ALDOA, SNAP25, PTPRF, TFR2, MYO6, TBL3, ACTR1B, MRC2, HACD3, ATP6V1D, GOLGA7B, COL4A2, TAF11, SLC22A23, HLA-DRB1, CELF4, JMJD6, GFAP, GNG2, ANGPTL4, SPAG9, RUNDC3A, SMC4, RCAN1, VPS52, NOL11, GABRB3, VIM, COLEC12, RPL36A, TMEM60, UNC5B, PNMA2, ZSCAN18, LTBR, MLLT6, ILF3, IGFBP2, PHC1, LINGO1, KHDRBS1, NDRG1, NPTXR, CNR1, MTMR11, SYNGR3, CNOT1, GABRB2, COL4A1, PFDN5, AK4, GNG3, C1QC, IGDCC4, TUBGCP6, PPP1R14A, ATP2B2, RPS3, CPLX1, CREG2, GSTM5, PRKCSH, STARD13, PTPRN, VCAM1, FAM135A, TCIM, IMMP1L, FBXO11, UNC5C, SCN1B, HILPDA, NELFCD, CCK, CORT, MATCAP1, THYN1, CPT1B, PLEKHA4, RPS27A, RTN1, CTNND2, ABCB6, ENHO, MAPRE2, NARF, PIN4, POLR2J, EEF1B2, ITGB1, WARS1, MT2A, TRMT112, TJAP1, MED24, PTTG1, CALCOCO1, SEPTIN2, HS6ST1, PLXDC1, MYO1E, ZNF692, TKT, NDUFV2, PNRC1, SEC23B, CDK5R1, RWDD3, CA2, CORO1A, PCMT1, TNFRSF12A, SYN1, B4GALT3, PDCD6IP, SLC5A3, GABARAP, DCAF16, BLCAP, PDIA6, SMARCD2, YBX3, LGI4, WRNIP1, HEXD, TMEM233, LRATD2, ZMAT1, SLC16A11, AQP1, FABP5, TMT1A, PCF11, GAD1, SF3B3, RELA, LAMP2, SNRPC, SALL1, SLC4A4, PLIN2, HNRNPA1, HMGA1, SERINC1, MT-ND3, RPSA, SCG5, CRELD1, TGFA, SCN3B, EIF3L, NGDN, TSPYL4, DDR2, HLA-E, HLA-B, RNASE1, SEZ6, STMN1, PAICS, SNAPC1, PLP1, IST1, ANO6, EHBP1L1, YWHAB, H3-3A, SIVA1, HDHD5, GGT5, MTHFD1, DLG5, WSCD1, GSN, IL17RC, DOT1L, RPL37, OLFM1, FAU, PIPOX, ENO1, PSMB1, DKK3, RARS2, PAXBP1, SLC25A37, FKBP1A, KCNJ4, TUBB2A, RPS15A, APOD, MDM4, TPP1, MAPK8IP2, CHST10, MAML2, ARLN, ADAM23, LDLRAD4, TRAPPC12, OTX1, CCN1, DDX17, ST8SIA4, EGR2, CADPS, LAGE3, PRKRIP1, SRSF6, HNRNPH2, RSL24D1, SNX3, KIDINS220, FGFRL1, SEZ6L, IL6ST, MTHFS, TMEM158, RBM33, PDGFRB, ESD, CALR, GNPDA1, CCNI, STOM, KIAA0513, JAGN1, ELMO1, TIPARP, ATL1, ACTR1A, OLFML3, SRPK2, NELFA, EPHB6, STXBP1, PABPC1, MED12, TMEM45A, CLDN5, CNPPD1, CLEC11A, SEPTIN3, ZMYM2, LAMC3, ARMCX4, SPATS2L, RGS5, SLC25A5, NEDD9, CDKN1B, GABRA1, MMP19, MLLT1, NGRN, MRPL57, CCNL2, ZNF548, TMT1B, IL17RD, PLP2, GRPEL1, TCEAL9, ARHGDIG, PTPRD, SAFB, OCIAD2, ROBO3, ATP6V0E2, MYL12A, PGK1, LMOD1, H1-0, UBA2, YWHAH, LRRFIP1, FCGR3A, VAMP2, ACE, SAMHD1, INA, SPTAN1, STIM2, GABRG2, TRIM24, DLGAP1, HS3ST3A1
Column: 12859_2022_4741_MOESM2_ESM.xlsx-glioblastoma_C1_vs_C5-rownames_i

Paper: PMC9153107 (part 1 of 3)
